Paper: PMC10795095
Source: Rummagene, which extracts columns of genes from supplementary tables. Genes are given as human symbols even where the study used another organism, and not in the table's order.

Column: MGG3-12-e2357-s001.xls-Gene_list_and_disorders-Unnamed_2
Genes (596): MAGEL2, FLG, BBS1, ACD, FKBP10, GBA1, SUMF1, MOCS1, SMN1, TRH, ACVR1, APOB, BCKDHA, DOCK8, KIF5A, DLD, LDLR, SI, ABCC2, ACAT1, CTH, KISS1R, WRAP53, KCNJ1, IL7R, USF1, RYR2, CYB5A, NOTCH3, IL2RG, PREPL, SUOX, MMUT, IGSF1, ACAD8, DOK7, SLC45A2, FBP1, NADK2, TBX20, CFTR, HTRA2, DMP1, TNNC1, PON3, MAN2B1, GNAS, CHAT, SEMA3A, FZD4, FGA, SBDS, RAG1, CHRND, PSAP, CYP4V2, MMAB, TNNT2, HNF1A, F8, TAT, CLTCL1, PHKB, PHKA2, CLN8, SGSH, FXYD2, ASS1, C3, PTF1A, ENO3, PCCA, MOCS2, PC, NAGLU, KRT14, FGF23, NEK1, ALDH6A1, RAPSN, FLT3, HNF4A, GALT, RAG2, PMM2, CLCN7, SH2D1A, ABCD1, MCCC1, GCH1, HADHB, COL4A5, THRA, SLC22A5, STXBP2, NDUFS4, TH, TNFSF11, KCNJ11, CITED2, MITF, CLDN16, KLF1, INSR, CNNM2, LPL, TAP1, GNPTG, CHD7, DPAGT1, MC1R, BTD, SEC23B, MMACHC, CAPN3, BCKDHB, NPC1, ABCA4, MEFV, ADA, HEXB, OSTM1, COL1A1, ATP13A2, ACTC1, CA2, ASCL1, BCAT2, ACADM, JAK2, NHP2, REEP2, SUCLA2, RPL5, UNC13D, RPS19, PCBD1, SCN4A, FBN1, FGG, COL7A1, HLCS, AMT, GLB1, SCN1A, CEL, RPL11, HMGCL, PFKM, PTPN11, PRODH, GHR, SOS1, SLC2A2, OCA2, COL9A3, NR5A1, ANOS1, FTL, HK1, ABCB11, MECP2, HADHA, GNB1, SLC25A15, MPL, CFI, BTK, NPC2, FHL1, WDPCP, PAX8, CYP7B1, NOP10, IL36RN, GLRX5, RTEL1, BBS12, RPS17, TYK2, COMP, ABCA1, AVPR2, RBCK1, ABCD3, HADH, MFSD8, EGF, RS1, AMACR, PGAM2, EIF2AK3, NOD2, STAT3, ALPL, COL9A1, GYS2, MT-ATP6, LRP4, GM2A, HYAL1, FAH, ABCD4, LDHA, EFL1, SLC25A38, RB1, ABCG8, AHCY, ACVRL1, MMADHC, HAL, ARSA, DYSF, NF1, ADAMTS13, P3H1, TGM1, SOX10, IL17RD, AUH, UCP2, GALE, ARG1, LDLRAP1, CYP11B1, XIAP, TFAP2B, NPAP1, TCIRG1, SLC7A7, CPT1A, NBN, TPO, NFKB1, IYD, NEU1, GALC, MTHFR, G6PD, HIRA, SCN9A, CFH, MKKS, CYBB, SECISBP2, EDN3, PHOX2B, GTF2I, ITGB3, CBS, COLQ, ITPA, RAF1, SRD5A2, CEP290, THBD, COL1A2, SH2B3, CLN3, SLC25A20, GUSB, PAX6, ITGA2B, STS, ZFPM2, CDAN1, GAMT, DNAJC12, SLC18A3, LMNA, GALK1, CHRNA1, SLC37A4, TSC2, CALR, GPHN, MYH7, GALNS, PTPRC, BRAF, MATN3, ATM, FKBP6, GLDC, CYB5R3, TRHR, CTSD, APOE, IGF2, STX11, CLN5, SYT2, ENPP1, TMEM38B, FCGR2A, GFM1, CFHR1, NRAS, CHRNB1, SLC16A1, IDUA, MYL3, SMN2, PPT1, SCN5A, TYR, GNS, DCLRE1C, CACNA1H, PRKAG3, TNFRSF11A, KCNT1, IL10RB, FGFR1, PAH, GRN, RET, TBX5, IFITM5, VPS54, PYGL, EPM2A, SNRPN, CTNS, F9, SLC26A4, MCCC2, BCAT1, TAL1, ABCB4, SLC12A1, NR0B1, SPTB, SNX10, CD3D, CD40LG, ETFDH, ALDH7A1, LYST, DNAJC19, PROKR2, COL4A4, BLK, TG, FGB, KRAS, DUOX2, CPS1, POLG2, DNM1L, DAO, CLCNKA, GCM2, NDP, HSD3B7, ATP7B, CTSF, KRT5, PRRT2, GLA, CFHR3, PRKAG2, MKS1, ALDH4A1, IL10RA, PCSK9, JAG1, AKR1D1, PGM1, ETFA, NAGS, SLC5A5, CHRNE, MTR, PARN, SLC19A2, HPD, PLEKHM1, PKP2, GLIS3, RPS24, CDIN1, RPS10, CLCNKB, COL4A3, IVD, UBR1, PCCB, GATM, USH2A, NDN, HBA1, HSD17B10, CLN6, KCNC3, GCDH, RFX6, GFPT1, LAMP2, RFXAP, TINF2, SPR, DNAJC5, MLYCD, THRB, GJB3, CD46, TGFB3, COL9A2, ANK1, ADK, MTRR, TBX1, SDCCAG8, TAPBP, SLC25A13, SLC12A3, AGRN, ASL, BCR, GJB2, GYS1, NF2, FOXE1, SERPINA1, GAA, LIG4, TRPM6, PKLR, JUP, MAT1A, MKRN3, KCNQ2, SNAP25, ALG2, MMAA, PCDH19, TAL2, SLC6A8, TFR2, LRP5, RFX5, IDS, NHEJ1, APEX1, CLDN19, GNPTAB, AGL, ACOX2, SLC24A5, JAK3, ALG14, NSMF, NPHS1, MYL2, TMEM43, CLCN5, RIT1, PTS, PHKG2, PPM1K, OCRL, GCSH, TSHR, PYGM, TGFB1, TPP1, CACNA1D, UGT1A1, LRMDA, ACADS, KCNJ5, DBT, HBB, DMD, LMBRD1, GBE1, PKD1, BSND, GLUD1, RPS26, TYRP1, TSPAN12, PUS1, SLC5A7, ACSF3, DGCR2, ABCB7, ALAS2, ATXN2, TERT, BBS2, FUCA1, HEXA, HBG2, ELN, WDR11, PDHA1, ABCG5, SLC17A3, FANCA, MYH9, KCNH2, MCEE, INS, BMPR2, CYP21A2, RPS7, SLC34A3, GPR143, GP1BA, SLC26A2, MCOLN1, RPL35A, CTNNA3, DUOXA2, WAS, PRF1, GDNF, SMPD1, ETFB, THPO, HCFC1, TNNI3, SUCLG1, GYG1, G6PC3, GATA4, AGA, PKHD1, DSP, BAX, CYP17A1, ACADVL, COL13A1, MANBA, HGSNAT, TSC1, DEPDC5, ALDOA, CARD11, GNMT, LCT, SOD1, LAMA2, MRE11, MUSK, NKX2-5, UBE3A, IL10, GATA1, ELP3, DKC1, LBR, MAGED2, FBP2, MAP2K1, PHKA1, MYBPC3, BBS10, TPM1, ARSB, HSPA9, VWF, TRNT1, G6PC1, ALDOB, ZNF341, PHKG1, LIPA, ACADSB, ANXA11, NEFH, KCNQ1, QDPR, OPA3, MT-ND3, TSHB, HAX1, AR, CFB, HBA2, GCK, NUP214, DSC2, UNC13A, ETHE1, OTC, ELANE, SLC5A1, ABCC8, CPT2, YARS2, NHLRC1, MYO9A

Column: MGG3-12-e2357-s005.xlsx-Sheet1-Unnamed_3
Genes (73): ACAD8, LPL, UGT1A1, ACADSB, TPO, CFTR, GNMT, GCK, MAT1A, IGSF1, PKD1, SRD5A2, MMACHC, USH2A, ATXN2, TMEM43, ACADM, ABCA4, MCCC1, TG, TRNT1, ALDOA, TNNT2, GCDH, PAH, SCN1A, KRT14, DUOX2, FLG, SCN5A, GRN, CLCNKB, PKHD1, SLC25A13, PAX8, GLIS3, MTRR, PTS, COL1A1, KISS1R, CYP4V2, ENPP1, MYH7, LDLR, MMUT, PROKR2, CYP17A1, CYP7B1, COL7A1, GLDC, SLC26A4, GJB2, DUOXA2, VWF, IVD, CAPN3, LAMA2, ACADS, DCLRE1C, ATP7B, HBB, CTH, MITF, SLC25A15, G6PD, CEL, PUS1, SLC22A5, NAGS, DYSF, IL36RN, SLC12A3, NOD2
